Paper: PMC11352417
Source: Rummagene, which extracts columns of genes from supplementary tables. Genes are given as human symbols even where the study used another organism, and not in the table's order.

Column: biomolecules-14-00969.nxml-Table_1-Gene
Genes (7): MET LAMB1 NDRG1 CDH2 NOTCH2 ITGA3 ACTB

Column: biomolecules-14-00969.nxml-Table_2-Target_Gene
Genes (6): NOTCH2 NDRG1 CDH2 MET LAMB1 ITGA3
